Source: Rummagene, which extracts columns of genes from supplementary tables. Genes are given as human symbols even where the study used another organism, and not in the table's order.

Genes (11): AKT1, APC, BRAF, CTNNB1, FBXW7, KRAS, NRAS, PIK3CA, PTEN, SMAD4, TP53
Column: oncotarget-06-42334.nxml--Gene
Caption: (79%) indel mutations were detected in the APC gene as compared to 6 of 1**5**  Insertion/deletion (indel) mutations involving homopolymer regionsAPCPIK3CAPTENTP53OthersTotal

Paper: PMC4747229
